Paper: PMC12013592
Source: Rummagene, which extracts columns of genes from supplementary tables. Genes are given as human symbols even where the study used another organism, and not in the table's order.

Column: gutjnl-74-4-s001.pdf-1-Antibody_dye
Genes (11): CD4, GAPDH, GSDMD, GSDME, HDAC1, HDAC2, HDAC3, HMGB1, KRT8, PTPRC, STAT1
